Gene lists read by software from the paper's tables and supplementary files (Rummagene). Names were converted to human gene symbols, whatever the organism studied; row order is not kept.

Genes (176): ABI3, ALOX5AP, ANP32E, APOBEC3A, APOL6, ARL4C, BASP1, BHLHE40, C1QA, C1QB, C1QC, CALHM6, CALR, CAPG, CCL2, CCL3, CCL3L1, CCL4, CCL4L2, CCR1, CD14, CD36, CD52, CD74, CD79B, CD99, CDKN1A, CDKN1C, CENPF, CES1, CKAP4, CKB, CLEC10A, CLEC4E, CPVL, CSF1R, CSF3R, CTSC, CTSL, CX3CR1, CXCL10, CXCL2, CXCL8, CYP1B1, DRAP1, DUSP2, DUSP6, EGR1, EMB, EPSTI1, EREG, EVL, FABP5, FCGR3A, FTL, G0S2, GADD45B, GBP1, GBP4, GBP5, GPR183, H1-10, H2AZ2, HBA2, HBB, HERC5, HES4, HLA-DMA, HLA-DMB, HLA-DPA1, HLA-DPB1, HLA-DQA1, HLA-DQA2, HLA-DQB1, HLA-DRA, HLA-DRB1, HLA-DRB5, HMGB1, HMGB2, HMGN2, HMOX1, HSP90B1, HSPA5, IER3, IFI16, IFI27, IFI30, IFI44, IFI44L, IFIT1, IFIT2, IFIT3, IFITM1, IFITM2, IFITM3, IL1B, IL1RN, IRF7, IRS2, ISG15, ISG20, ITGAM, JUN, LAP3, LGALS1, LGALS2, LIPA, LMNA, LRRC25, LST1, LYPD2, LYZ, MARCKS, MCEMP1, MEGF9, METTL9, MGST1, MKI67, MNDA, MS4A4A, MS4A6A, MS4A7, MT2A, MX1, MX2, MZT2B, NAP1L1, NCF1, NEXN, NFKBIA, NPC2, NT5C3A, P4HB, PADI4, PARP14, PID1, PKM, PLAC8, PLBD1, PPA1, PPIB, PTMS, PTTG1, QPCT, RBP7, RETN, RFLNB, RHOC, RNASE2, RNASE6, RPLP0, RPS19, RSAD2, S100A12, S100A8, S100A9, SAMD9L, SELL, SGK1, SIGLEC10, SLC2A3, SOD2, SPN, TCF7L2, TIMP1, TNFAIP3, TNFSF10, TOB1, VAMP5, VCAN, VIM, VMO1, YBX1, YBX3, ZFP36, ZFP36L1
Column: ADVS-13-e10816-s002.xlsx-Table_3-Unnamed_1

Genes (183): ABI3, ACRBP, AIF1, ALOX5AP, APOBEC3A, AREG, ARL4C, ATP2B1, BASP1, BEX3, C1QA, C1QB, CALHM6, CAPG, CAVIN2, CCL3, CCL3L1, CCL4, CCL4L2, CCL5, CCR1, CD14, CD52, CD74, CD79B, CD83, CD99, CDKN1A, CDKN1C, CEBPD, CKB, CLEC10A, CLU, CMPK2, CMTM5, CPVL, CSF1R, CSF3R, CTSC, CXCL2, CXCL3, CXCL8, CXCR4, CYP1B1, DRAP1, DUSP2, EIF2AK2, EPSTI1, EREG, EVL, FAM110A, FCGR3A, FOLR3, FOS, G0S2, GADD45B, GNG11, GP9, GPR183, GRAP2, H2AC6, H3C10, HERC5, HES4, HLA-DMA, HLA-DMB, HLA-DPA1, HLA-DPB1, HLA-DQA1, HLA-DQA2, HLA-DQB1, HLA-DRA, HLA-DRB1, HLA-DRB5, HMOX1, IER3, IFI16, IFI44, IFI44L, IFI6, IFIT1, IFIT2, IFIT3, IFITM1, IFITM2, IFITM3, IL1B, IL1RN, IRS2, ISG15, ITGA2B, ITGAM, JUN, KLF10, KLF2, LAP3, LGALS2, LRRC25, LST1, LY6E, LYPD2, LYZ, MAP3K7CL, MARCKSL1, METTL9, MGST1, MS4A6A, MS4A7, MT2A, MTSS1, MTURN, MX1, MX2, MYL9, NAP1L1, NCF1, NFKBIA, NRGN, OAS2, OAS3, ODC1, PARP14, PDLIM1, PF4, PHLDA1, PID1, PLAC8, PLAUR, PLBD1, PLSCR1, PPBP, PPIF, PPP1R15A, PRKAR2B, PTCRA, PTGS2, QPCT, RBP7, RETN, RFLNB, RGCC, RGS10, RGS18, RGS2, RHOC, RNF213, RPLP0, RPS19, RRAS, RSAD2, S100A10, S100A12, S100A8, S100A9, SELL, SGK1, SIGLEC10, SLC2A3, SOD2, SPARC, SPN, STAT1, TAGLN2, TCF7L2, THBS1, TIMP1, TMEM40, TNFAIP3, TNFSF10, TNFSF13B, TREML1, TSC22D1, TUBA1B, TUBA4A, TUBB1, VAMP5, VCAN, VNN2, XAF1, YBX1, YBX3, ZFP36, ZFP36L2
Column: ADVS-13-e10816-s002.xlsx-Table_3-Unnamed_8

Genes (458): A1BG, ACSL1, ADAR, AGFG1, AHNAK, AKAP13, AKIRIN2, ANPEP, ANXA1, ANXA2, ANXA5, AOAH, AP1S2, APOBEC3A, APOL6, AREG, ARL4A, ARL4C, ARPC4, ATF3, ATF4, ATP5MC2, ATP5MK, B2M, BCLAF1, BIN2, BLOC1S1, BLVRA, BOD1L1, BST2, C12orf57, C1QA, C1QB, C1QC, C1orf162, C3AR1, C5AR1, CALHM6, CALM1, CAPG, CAPN2, CARD16, CASP1, CASP4, CAST, CCDC88A, CCL3, CCL3L1, CCL4, CCL4L2, CCR1, CD14, CD300E, CD36, CD55, CD63, CDC42SE1, CDV3, CEBPD, CHMP1B, CHMP4B, CHURC1, CITED2, CKB, CLEC12A, CLEC2B, CLEC7A, CLIC1, CLU, CMPK2, CNIH4, COX7C, CPPED1, CPVL, CRIP1, CRTAP, CST3, CTNNB1, CTSA, CTSS, CX3CR1, CXCL8, CXCR4, CYBA, DDX60L, DIAPH1, DNTTIP2, DYNC1H1, DYNLT1, EEF1A1, EEF1B2, EEF1G, EGR1, EGR2, EIF1B, EIF2AK2, EIF3E, EIF3L, EIF5A, EIF5AL1, EPSTI1, EVI2B, EWSR1, FAU, FCAR, FCGR1A, FCGR3A, FCN1, FERMT3, FGL2, FKBP5, FLNA, FPR1, FUS, FYB1, G0S2, GABARAP, GBP1, GBP2, GBP5, GIMAP4, GIMAP7, GLRX, GLUL, GNAI2, GNAS, GPBAR1, GPCPD1, GPR183, GRK2, GRN, GTF3C6, H1-10, H1-2, H3-3A, H3-3B, HBA1, HBA2, HBB, HBEGF, HEBP2, HELZ2, HERC5, HERPUD1, HES1, HLA-A, HLA-B, HLA-DPA1, HLA-DPB1, HLA-DQA1, HLA-DQA2, HLA-DQB1, HLA-DRA, HNRNPA1, HNRNPH1, HNRNPU, HSPA8, IER3, IER5, IFI16, IFI27, IFI35, IFI44, IFI44L, IFI6, IFIH1, IFIT1, IFIT2, IFIT3, IFITM1, IFITM2, IFITM3, IGSF6, IL17RA, IL1B, IQGAP2, IRAK3, IRF1, IRF2BP2, IRF7, IRS2, ISG15, ISG20, ITM2B, JMJD1C, JUN, JUND, KIF22, KLF4, KLF6, LACTB, LAIR1, LAP3, LCP1, LDLR, LGALS3, LGALS3BP, LILRA5, LIMS1, LIPA, LMO2, LRRC75A, LRRFIP1, LSP1, LTA4H, LY6E, LYPD2, MACF1, MAFB, MAP1LC3B, MAP3K8, MBD2, MCL1, METRNL, MGAT1, MNDA, MRPS18C, MS4A4A, MS4A6A, MSN, MT-ND4L, MT-ND5, MT2A, MX1, MX2, MYADM, MYD88, MYL12A, MYL12B, MYO1G, NAMPT, NAP1L1, NAPA, NCF1, NDUFA12, NDUFB1, NDUFC2, NDUFV2, NFIL3, NFKBIA, NFKBIZ, NIBAN1, NIPBL, NMI, NOP53, NPC2, NQO2, NR4A2, NR4A3, NT5C3A, OAS1, OAS2, OAS3, OASL, OTOF, OTUD1, PABPC4, PARP14, PARP9, PER1, PHACTR1, PHF11, PIM1, PLAAT4, PLAC8, PLAUR, PLBD1, PLIN2, PLSCR1, PLXDC2, PNPLA8, PNPT1, PNRC1, POLD4, PPIA, PPP1R15A, PSMA4, PSMB8, PSMB9, PSME2, PTAFR, PTGER2, PTGER4, PTGS2, PTMA, PTPN6, PTPRC, PYCARD, PYGL, RAB11FIP1, RAB24, RASGEF1B, RB1CC1, RBIS, RBMX, RBX1, RETN, RGCC, RGS2, RIOK3, RIPK2, RNASET2, RNF213, RNH1, ROCK1, RPL10, RPL10A, RPL12, RPL13, RPL13A, RPL15, RPL17, RPL18, RPL18A, RPL19, RPL22, RPL23, RPL23A, RPL24, RPL26, RPL27, RPL27A, RPL28, RPL3, RPL31, RPL32, RPL35, RPL35A, RPL36, RPL36A, RPL37, RPL37A, RPL38, RPL39, RPL4, RPL41, RPL5, RPL6, RPL7A, RPL8, RPL9, RPLP0, RPLP1, RPLP2, RPS10, RPS11, RPS12, RPS14, RPS15, RPS15A, RPS16, RPS17, RPS18, RPS2, RPS20, RPS21, RPS23, RPS24, RPS25, RPS27, RPS27A, RPS28, RPS29, RPS3, RPS3A, RPS5, RPS6, RPS7, RPS8, RPSA, RSAD2, S100A10, S100A11, S100A8, SAMD9, SAMD9L, SAMHD1, SDR42E2, SEC11A, SERPINA1, SERPINB1, SERPING1, SGK1, SIGLEC1, SLC11A1, SLC2A3, SLC3A2, SMAP2, SMCHD1, SNX10, SNX2, SOCS3, SOD1, SOD2, SP100, SP110, SPAG9, SPTLC2, SQOR, SRI, SRRM2, SRSF7, SSB, STAT1, STK17B, STXBP2, SYAP1, TAGAP, TAGLN2, TAP1, TBXAS1, TFRC, TGFB1, THBD, TIMP2, TLN1, TLR2, TMEM107, TMEM123, TMEM14C, TMEM59, TNF, TNFAIP2, TNFAIP3, TNFSF10, TNFSF13B, TOB1, TOMM7, TPM3, TPM4, TPT1, TRIB1, TRIM22, TUBA1A, TYMP, UBA52, UBC, UBE2J1, UBE2L6, UCP2, UPP1, UQCRB, UQCRFS1, USP15, VAMP5, VCAN, VEGFA, VIM, VMO1, VPS29, XAF1, ZBTB43, ZFAND5, ZFP36, ZFP36L2, ZNF207, ZNF331, ZNG1A
Column: ADVS-13-e10816-s002.xlsx-Table_4-Supplementary_table_4_Differentially-expressed_genes_in_each_monocyte_between_MM_patients_and_HD_Related_to_Fig_2C_2D

Genes (302): A1BG, AIF1, ALOX5AP, ANKRD12, ANXA1, ANXA5, APOL6, AREG, ARL4C, ARPC2, ARPC3, ATP5MJ, B2M, BACH1, BASP1, BLOC1S1, BLVRA, BTG1, C1QA, C1QB, C1orf162, C3AR1, CALHM6, CALM2, CARD16, CASP4, CAST, CCL3, CCL3L1, CCL4, CCL4L2, CCR1, CD14, CD47, CD52, CD63, CD74, CD83, CDKN1A, CDKN1C, CLEC2B, CMPK2, CNIH4, CPVL, CRTAP, CST3, CTSL, CTSS, CTSZ, CX3CR1, CXCL2, CXCL8, CXCR4, CYBA, CYTIP, DDX60L, DECR1, DNAJA1, DRAP1, DUSP1, DUSP2, DUSP6, DYNLT1, EEF1B2, EEF2, EGR1, EGR2, EIF2AK2, EMP3, EPSTI1, EREG, EVI2B, FCGR1A, FCGR3A, FKBP5, FMNL1, FOLR3, FOSL2, G0S2, GABARAPL1, GADD45B, GBP1, GBP2, GBP4, GBP5, GIMAP4, GIMAP7, GLRX, GPR183, GPR65, GRN, GSTO1, H1-2, H2AC20, H3-3B, HBA2, HBB, HBEGF, HERC5, HLA-A, HLA-DMA, HLA-DPA1, HLA-DPB1, HLA-DQA1, HLA-DQB1, HLA-DRA, HLA-DRB5, HNRNPH1, HSBP1, HSPA8, ID2, IER2, IER3, IFI16, IFI27, IFI30, IFI35, IFI44, IFI44L, IFI6, IFIT1, IFIT2, IFIT3, IFITM1, IFITM2, IFITM3, IGSF6, IL1B, IRF1, IRF7, ISG15, ISG20, ITGA4, JUNB, JUND, KDM6B, KLF2, LAP3, LCP1, LGALS3BP, LSM3, LY6E, MID1IP1, MNDA, MRPS18C, MS4A4A, MS4A7, MT-ATP6, MT-CO1, MT-CO2, MT-CO3, MT-CYB, MT-ND3, MT-ND4, MT2A, MX1, MX2, MYD88, MYL12A, MYL12B, MYL6, NABP1, NDUFA12, NDUFC2, NDUFV2, NFKBIA, NFKBIZ, NINJ1, NMI, NOP10, NPC2, NQO2, NR4A1, NR4A2, NRGN, OAS1, OAS2, OAS3, OASL, OSM, P2RY13, PARP14, PARP9, PDE4B, PDK4, PER1, PHACTR1, PIM1, PIM3, PLAAT4, PLAC8, PLAUR, PLSCR1, PNRC1, POLR2L, POMP, PPIF, PPP1R15A, PSMA2, PSMA4, PSMB8, PSMB9, PSME1, PSME2, PTGS2, PYCARD, RAB5IF, RAB8A, RAC1, RASSF4, RB1CC1, RBP7, RBX1, RETN, RGS1, RNASET2, RNF213, ROCK1, RPL10, RPL10A, RPL12, RPL13, RPL17, RPL18A, RPL32, RPL35A, RPL36, RPL36A, RPL37, RPL37A, RPL38, RPL39, RPL4, RPL5, RPL7A, RPL8, RPLP1, RPLP2, RPS12, RPS15A, RPS16, RPS17, RPS21, RPS24, RPS28, RPS3A, RSAD2, S100A11, S100A12, SAMD9, SAMD9L, SAT1, SCIMP, SERPING1, SGK1, SH3BGRL, SH3GLB1, SLC11A1, SLC2A3, SLC31A2, SLFN5, SMCHD1, SMCO4, SNX10, SOCS3, SOD2, SP100, SP110, SRGN, SRI, SRP14, STAT1, STXBP2, TAMALIN, TAP1, TAX1BP1, TGFBI, THBS1, TMBIM4, TMEM123, TMEM176A, TMEM176B, TNFAIP3, TNFSF10, TOMM7, TPM3, TPM4, TREM1, TRIM22, TUBA1A, TXNIP, TYMP, UBE2J1, UBE2L6, VAMP5, VEGFA, WARS1, XAF1, YBX1, YWHAH, ZFP36, ZNF106
Column: ADVS-13-e10816-s002.xlsx-Table_4-Unnamed_7

Genes (1323): A1BG, AAK1, AAMP, ABHD17A, ABHD2, ABHD5, ABI3, ABRACL, ACAA1, ACAP2, ACP5, ACSL1, ACSL3, ACTA2, ACTB, ACTN1, ACTN4, ACTR2, ADA, ADA2, ADAM10, ADAM8, ADAM9, ADAR, ADD3, ADGRE1, ADGRE2, ADISSP, ADK, ADRM1, AFF4, AGFG1, AGO4, AGTPBP1, AGTRAP, AHCTF1, AHNAK, AHR, AIF1, AKAP13, ALDH16A1, ALDH2, ALDOA, ALOX5AP, ANKRD10, ANKRD13D, ANKRD28, ANPEP, ANXA1, ANXA6, AP1S2, AP2A1, AP5B1, APAF1, APLP2, APOBEC3A, APOBEC3C, APOBEC3G, APOBR, APOL6, APP, APPL1, AQP9, AREG, ARHGAP26, ARHGDIB, ARID1A, ARL4C, ARL5B, ARL6IP4, ARPC2, ARPC3, ARPC5, ASAP1, ASGR1, ASGR2, ATF3, ATF4, ATG2A, ATG3, ATP11A, ATP13A3, ATP1B3, ATP2B1, ATP5F1A, ATP5F1B, ATP5MJ, ATP5MK, ATP5PO, ATP6V1A, ATP6V1G1, ATRAID, ATXN1, AZIN1, B2M, B3GNT2, B3GNT5, BACH1, BANF1, BASP1, BATF3, BAX, BAZ2B, BCL3, BCL6, BCL7C, BCLAF1, BHLHE40, BID, BIRC2, BLOC1S6, BLTP1, BLVRA, BLVRB, BNIP2, BNIP3L, BOD1L1, BPTF, BRD2, BRD7, BRI3, BRK1, BST1, BST2, BTG1, BTK, BTN3A2, BZW1, C11orf21, C12orf57, C18orf32, C1QA, C1QB, C1QC, C1orf162, C1orf56, C3AR1, C5AR1, CACYBP, CALHM2, CALHM6, CALM1, CALM2, CALR, CAMK1, CANX, CAPG, CAPZA2, CAPZB, CARD16, CARS2, CASP1, CAST, CATSPER1, CBX4, CCDC12, CCDC69, CCDC88A, CCDC88B, CCL2, CCL3, CCL3L1, CCL4L2, CCNL1, CCNY, CCR1, CCT8, CD14, CD163, CD2AP, CD300A, CD302, CD36, CD37, CD44, CD46, CD47, CD52, CD55, CD68, CD74, CD79B, CD81, CD82, CD83, CD84, CD93, CD99, CDA, CDC42EP3, CDH23, CDK2AP1, CDK2AP2, CDKN1C, CDV3, CEACAM3, CEBPD, CELF1, CELF2, CEP15, CERT1, CES1, CFD, CFL1, CFLAR, CFP, CHCHD10, CHCHD2, CHD1, CHD4, CHLSN, CHMP1B, CHMP5, CHST2, CHSY1, CIRBP, CITED2, CITED4, CKAP4, CKB, CKLF, CKS1B, CLEC2B, CLEC4A, CLEC4D, CLEC4E, CLIC1, CLK1, CLMN, CLTC, CLU, CMIP, CMPK2, CNIH4, COA6, COMT, COPA, CORO1A, CORO1B, COTL1, COX5B, COX6A1, COX6C, COX7A2, COX7B, COX7C, COXFA4, CPD, CPEB4, CR1, CREB5, CREBBP, CREG1, CRIP1, CRISPLD2, CRTAP, CSDE1, CSF1R, CSF2RB, CSF3R, CSGALNACT2, CSNK1A1, CSNK1D, CSRNP1, CST3, CSTA, CSTB, CTDNEP1, CTNNB1, CTSA, CTSC, CTSD, CTSL, CTSZ, CUL1, CX3CR1, CXCL16, CXCL2, CXCL3, CXCL8, CXCR4, CYBA, CYBB, CYC1, CYFIP1, CYLD, CYP1B1, CYP27A1, CYTH1, CYTIP, DAZAP2, DDT, DDX17, DDX21, DDX24, DDX3X, DDX3Y, DDX60, DDX60L, DECR1, DEDD2, DEK, DENND3, DGKZ, DHX36, DHX58, DIAPH1, DMXL2, DNASE2, DNTTIP2, DOCK8, DOK2, DOK3, DPEP2, DPYD, DRAP1, DSE, DSTN, DTX3L, DUSP6, DYNC1H1, DYNLT1, DYSF, EAF1, EAF2, EEF1A1, EEF1D, EEF1G, EEF2, EEIG2, EFHD2, EGR2, EHBP1L1, EHD1, EIF1AX, EIF1AY, EIF1B, EIF2AK2, EIF3A, EIF3D, EIF3E, EIF3F, EIF3L, EIF4A2, EIF4B, EIF4E3, EIF4G2, EIF4G3, EIF5, EIF5A, ELF1, ELL, ELL2, ELOVL5, EMB, EMILIN2, EMP3, ENTPD1, EP300, EPSTI1, ERC2, EREG, ERH, ERP44, ETF1, ETS2, EVI2A, EVI2B, EVL, F13A1, F5, FAM107B, FAM110A, FAM120A, FAM162A, FAM32A, FAR1, FBXL5, FCAR, FCER1G, FCGR1A, FCGR2A, FCGR3A, FCN1, FERMT3, FES, FFAR2, FGD2, FGL2, FKBP1A, FLNA, FLOT1, FLOT2, FNDC3B, FOLR3, FOS, FOSB, FOSL2, FOXN2, FOXO3, FPR1, FPR2, FRAT2, FTH1, FTL, FURIN, FXYD5, FYB1, FYN, G0S2, GABARAP, GABARAPL1, GADD45B, GAPDH, GAS7, GASK1B, GBP1, GBP2, GBP4, GBP5, GCA, GCH1, GDI2, GHITM, GIMAP2, GIMAP4, GIMAP7, GLIPR1, GLIPR2, GLUL, GM2A, GMPR, GNA13, GNAI2, GNAQ, GNAS, GNB1, GNB4, GNG5, GNGT2, GNLY, GPBAR1, GPCPD1, GPR183, GPR65, GPSM3, GRB2, GRK2, GRN, GSTK1, GTF2I, H1-10, H1-2, H2AC20, H2AZ1, H3-3A, H3-3B, H4C3, HAGH, HAPSTR1, HAX1, HBA1, HBA2, HBB, HBEGF, HCAR2, HCK, HCST, HEBP2, HELZ, HELZ2, HERC5, HES1, HES4, HEXB, HHEX, HIF1A, HIGD2A, HIPK1, HIPK3, HK2, HLA-A, HLA-B, HLA-C, HLA-DMA, HLA-DPA1, HLA-DPB1, HLA-DQA1, HLA-DQA2, HLA-DQB1, HLA-DRA, HLA-DRB1, HLA-DRB5, HLA-E, HLX, HMGB1, HMGB2, HMGN2, HMOX1, HNRNPA0, HNRNPA1, HNRNPA3, HNRNPD, HNRNPDL, HNRNPH1, HNRNPL, HNRNPU, HOMER3, HOOK3, HP, HPSE, HSBP1, HSH2D, HSPA1A, HSPA8, HSPB1, HSPE1, ICAM1, ICAM2, ICAM3, ICAM4, ID2, IDH2, IER3, IFI16, IFI27, IFI27L2, IFI30, IFI35, IFI44, IFI44L, IFI6, IFIH1, IFIT1, IFIT2, IFIT3, IFITM1, IFITM2, IFITM3, IFNGR2, IFRD1, IGF2R, IGSF6, IL17RA, IL1B, IL1RN, IL6R, IL6ST, INSIG1, IQGAP1, IQGAP2, IRAK1, IRAK3, IRF2BP2, IRF7, IRS2, ISCU, ISG15, ISG20, ITGA5, ITGAE, ITGAM, ITGAX, ITGB2, ITM2B, ITPRIP, IVNS1ABP, JAK2, JAML, JARID2, JDP2, JMJD1C, JPT1, JUN, JUNB, JUND, JUP, KCNE3, KCNMA1, KCTD12, KDM2A, KDM5A, KDM6B, KIAA0319L, KIF13A, KIF1B, KLF10, KLF13, KLF2, KLF3, KLF4, KLF6, KLF7, KLHDC7B, KMT2C, LAMP2, LAMTOR1, LAP3, LAT2, LBR, LCP1, LDHA, LDLR, LENG8, LGALS2, LGALS3BP, LGALS8, LGALS9, LILRA1, LILRA5, LILRB1, LILRB2, LILRB3, LIMD2, LIMS1, LIPA, LITAF, LMNB1, LMO2, LPGAT1, LRP1, LRRC25, LRRFIP1, LRRK2, LSM3, LSM4, LSP1, LST1, LTA4H, LTB, LTB4R, LY6E, LYL1, LYN, LYPD2, LYSMD2, LYZ, M6PR, MAFB, MAFF, MAFG, MAFK, MAGED2, MAP1LC3B, MAP2K2, MAP3K2, MAP3K8, MAP4K4, MAPK14, MAPK6, MAPKAPK3, MARCKS, MARCKSL1, MBNL1, MBOAT7, MCEMP1, MCL1, MCRIP1, MED13L, MEF2A, MEF2D, MEFV, MEGF9, METRNL, METTL9, MGST1, MICAL2, MICU1, MID1IP1, MIDN, MIEN1, MIER1, MIF, MKRN1, MLXIP, MNDA, MPC1, MPEG1, MRPL13, MRPL18, MRPL33, MRPS18B, MRPS18C, MRPS35, MS4A4A, MS4A6A, MS4A7, MSL1, MSR1, MSRB1, MT-ATP6, MT-ATP8, MT-CO3, MT-ND1, MT-ND3, MT-ND4L, MT-ND5, MT2A, MTDH, MTSS1, MVP, MX1, MX2, MXD1, MXD4, MYADM, MYCBP2, MYH9, MYL12A, MYL12B, MYL6, MYO5A, MYO9B, MZT2B, N4BP1, NAAA, NABP1, NAIP, NAMPT, NAP1L1, NAPA, NBPF19, NCF1, NCF2, NCF4, NCOA1, NCOA7, NDEL1, NDFIP1, NDUFA12, NDUFA13, NDUFA5, NDUFA6, NDUFB1, NDUFB5, NECAP2, NEURL1, NEXN, NFAM1, NFE2, NFE2L2, NFIL3, NFKB1, NFKB2, NFKBIA, NFKBIZ, NHSL2, NIBAN1, NIN, NIPBL, NLRP12, NLRP3, NMI, NMT1, NOP53, NPC2, NPM1, NQO2, NR4A1, NR4A2, NR4A3, NRG1, NRGN, NRIP1, NRIP3, NSA2, NT5C, NT5C3A, NUFIP2, NUMB, NUP214, NUP58, NUTF2, OAS1, OAS2, OAS3, OASL, OAZ1, OAZ2, OGFRL1, OGT, OSBPL8, OSCAR, OSM, OSTF1, OTOF, OTUD1, P4HB, PABPC4, PADI4, PAG1, PAK2, PARP12, PARP14, PARP8, PARP9, PCBP1, PCBP2, PCGF5, PCNX1, PDCL3, PDE4B, PDK4, PECAM1, PELI1, PER1, PFKFB3, PFN1, PGD, PGK1, PHACTR1, PHACTR2, PHF11, PHF19, PHF20L1, PHF21A, PHLDA2, PICALM, PILRA, PIM1, PIM3, PLAAT3, PLAAT4, PLAC8, PLAUR, PLBD1, PLD3, PLD4, PLEC, PLEK, PLEKHB2, PLEKHG2, PLEKHO1, PLIN2, PLIN3, PLK3, PLP2, PLSCR1, PLXDC2, PLXNC1, PML, PMVK, PNN, PNP, PNPLA8, PNRC1, POLD4, POLR1D, POLR1F, POLR2G, POLR2L, POMP, PPDPF, PPIA, PPIB, PPIF, PPM1K, PPM1N, PPP1CA, PPP1R14B, PPP1R15A, PPP1R15B, PPP4C, PPP4R3A, PRDM1, PRDM2, PRDX4, PRELID1, PREX1, PRKACA, PRKCB, PRKCD, PRNP, PROK2, PRP4K, PRR13, PRRC2C, PSAP, PSENEN, PSMA2, PSMA4, PSMB1, PSMB10, PSMB8, PSMB9, PSMC2, PSMD4, PSME1, PSME2, PSME4, PSTPIP1, PTAFR, PTBP3, PTGES3, PTGS2, PTK2B, PTMA, PTP4A1, PTP4A3, PTPN12, PTPN22, PTPN6, PTPRA, PTPRC, PTPRE, PTTG1IP, PTX3, PUM1, PXK, PXN, PYGL, QKI, QPCT, QSOX1, RAB11FIP1, RAB1A, RAB21, RAB24, RAB27A, RAB31, RAB3D, RAB8A, RAB8B, RABGAP1L, RAF1, RALY, RAN, RANBP1, RANBP2, RAP1B, RASGEF1B, RASGRP2, RASSF2, RASSF3, RASSF4, RB1CC1, RBBP6, RBIS, RBM25, RBM39, RBM47, RBM5, RBMS1, RBMX, RBP7, RBX1, REL, RETN, RFLNB, RGCC, RGS19, RGS2, RHOC, RHOF, RHOG, RHOQ, RIGI, RILPL2, RIOK3, RIPK2, RNASE2, RNASE6, RNASET2, RNF19B, RNF213, RNF24, RNF5, RNH1, ROCK1, RPA3, RPL10, RPL10A, RPL13A, RPL15, RPL17, RPL18A, RPL21, RPL22, RPL23, RPL23A, RPL26, RPL27A, RPL28, RPL3, RPL30, RPL31, RPL34, RPL35, RPL36A, RPL37, RPL37A, RPL4, RPL41, RPL7, RPL8, RPLP0, RPLP1, RPS10, RPS11, RPS17, RPS19, RPS2, RPS20, RPS25, RPS26, RPS27, RPS27A, RPS27L, RPS3A, RPS4X, RPS4Y1, RPS5, RPS6, RPS6KA3, RPS9, RPSA, RRBP1, RRP12, RSAD2, RSBN1L, RSRC2, RSRP1, RTCB, RTN3, RUNX1, S100A10, S100A11, S100A12, S100A6, S100A8, S100A9, S1PR4, SAMD4A, SAMD4B, SAMD9, SAMD9L, SAMHD1, SAMSN1, SAP18, SAP30, SARAF, SAT1, SCAF11, SCIMP, SCPEP1, SDCBP, SECTM1, SELL, SELPLG, SERPINA1, SERPINB1, SERPINB10, SERPINB11, SERPINB2, SERPINB8, SERPING1, SERTAD2, SETX, SF3B1, SFPQ, SFT2D1, SGK1, SH3BP5, SH3KBP1, SHFL, SHISA5, SHTN1, SIGLEC1, SIGLEC10, SIGLEC14, SIRPA, SIRPB1, SKAP2, SKP1, SLA, SLAMF7, SLC11A1, SLC12A6, SLC15A3, SLC16A6, SLC25A36, SLC25A37, SLC25A5, SLC25A6, SLC2A3, SLC2A6, SLC31A2, SLC38A2, SLC40A1, SLC44A2, SLC66A3, SLC6A6, SLC7A7, SLCO3A1, SLFN5, SMARCA5, SMCHD1, SMCO4, SMIM26, SNAP23, SNRPB, SNRPG, SNX3, SOAT1, SOCS3, SOD1, SOD2, SON, SORL1, SP100, SP110, SPAG9, SPATA13, SPATS2L, SPCS2, SPECC1, SPI1, SPN, SPRY1, SPTLC2, SPTY2D1, SREK1, SRGAP2, SRGN, SRI, SRRM2, SSB, SSNA1, ST13, STAB1, STAG2, STAT1, STAT2, STAT3, STEAP4, STK17B, STT3B, STXBP2, SULT1A1, SUMO1, SUPT4H1, SYAP1, SYK, SYNGR2, SYTL1, TACC1, TADA3, TAF10, TAGAP, TAGLN, TAGLN2, TALDO1, TAMALIN, TAOK1, TAP1, TBC1D10C, TBCB, TBL1X, TBXAS1, TCF4, TCF7L2, TENT4B, TESC, TET2, TET3, TFEC, TFRC, TGFB1, TGOLN2, THBD, THBS1, TIMP1, TIMP2, TIPARP, TLE3, TLE5, TLN1, TLR2, TLR4, TM9SF3, TMBIM4, TMC6, TMED2, TMEM123, TMEM134, TMEM14C, TMEM170B, TMEM176A, TMEM176B, TMEM219, TMEM230, TMEM59, TMEM71, TMEM91, TMEM9B, TMPO, TMSB10, TMSB4X, TMX4, TNFAIP2, TNFAIP3, TNFRSF14, TNFRSF8, TNFSF10, TNFSF12, TNFSF13B, TNNT1, TNRC18, TOB1, TOM1, TOP1, TOR1B, TPI1, TPM3, TPM4, TPP1, TPPP3, TPT1, TRA2A, TRA2B, TREM1, TRIB1, TRIM14, TRIM22, TRIM25, TRIM38, TRIM5, TRIM56, TRIOBP, TRPS1, TSC22D3, TSPO, TSTD1, TUBA1B, TUBB, TUBB4B, TXN, TXNIP, TYMP, UBALD2, UBB, UBE2L6, UBE2M, UBE2R2, UBE2S, UBN1, UBR4, UBXN1, UCP2, ULK1, UNC119, UNC93B1, UPP1, UQCRB, UQCRC2, USF2, USP10, USP12, USP15, USP18, USP3, USP36, USP7, VAMP5, VAPA, VASP, VCAN, VCL, VEGFA, VIM, VMA22, VMO1, VNN2, VPS13C, VPS29, VSIR, VSTM1, WARS1, WDR1, WDR26, WDR45B, WIPF1, WNK1, XAF1, XBP1, XRN1, XRN2, YBX1, YBX3, YIF1A, YME1L1, YPEL3, YPEL5, YTHDC1, YTHDF3, YWHAB, YY1, ZBED11, ZBP1, ZBTB43, ZC3H12A, ZCCHC2, ZDHHC1, ZDHHC20, ZEB2, ZFAND5, ZFC3H1, ZFHX3, ZFP36, ZFP36L1, ZFP36L2, ZFYVE16, ZNF106, ZNF207, ZNF281, ZNF331, ZNF467, ZNF516, ZNF703, ZNF706, ZNFX1, ZSWIM6, ZYX
Column: ADVS-13-e10816-s002.xlsx-Table_5-Unnamed_1

Genes (1192): A1BG, ABCC3, ABHD5, ABI3, ABRACL, ACAA1, ACAP1, ACKR4, ACSL1, ACTA2, ACTB, ACTN1, ACTR3, ADA, ADA2, ADAM8, ADAR, ADD3, ADGRE1, ADGRE2, ADGRE5, ADISSP, ADK, ADRM1, AGFG1, AGO4, AGTPBP1, AGTRAP, AHNAK, AHR, AIF1, AIG1, ALDH16A1, ALDH1A1, ALDH2, ALOX5AP, ANKRD28, ANPEP, ANXA1, ANXA4, ANXA5, ANXA6, AP1S2, AP2A1, APBB1IP, APH1B, APLP2, APOBEC3A, APOBEC3C, APOBEC3G, APOBR, APOL6, APP, AQP9, ARAP2, AREG, ARHGAP26, ARHGDIB, ARHGEF1, ARHGEF40, ARID1A, ARL4C, ARL5B, ARL6IP4, ARL6IP5, ARLN, ARMH1, ARPC1B, ARPC2, ARPC3, ARPC5, ARRB1, ASAH1, ASAP1, ASGR1, ASGR2, ATF3, ATF4, ATF5, ATG3, ATOX1, ATP13A3, ATP2B1, ATP5F1A, ATP5F1B, ATP5ME, ATP5MJ, ATP5MK, ATP5PD, ATP5PF, ATP6V0A1, ATP6V0E1, ATP6V1A, AZIN1, B2M, B3GNT5, B4GALT1, BACH1, BANF1, BASP1, BATF3, BAZ1A, BAZ2B, BCAP31, BCL3, BCL6, BCLAF1, BHLHE40, BID, BIN2, BIRC2, BIRC3, BLOC1S1, BLOC1S6, BLVRA, BLVRB, BNIP2, BNIP3L, BRD2, BRI3, BST1, BST2, BTG1, BTG2, BTK, C11orf21, C12orf57, C14orf119, C19orf38, C1QA, C1QB, C1QC, C1orf162, C3AR1, C5AR1, C5AR2, C6orf62, C9orf78, CACUL1, CACYBP, CALHM6, CALM1, CALM2, CALM3, CALR, CAMK1, CANX, CAP1, CAPG, CAPZA2, CAPZB, CARD16, CARD19, CARS2, CASP1, CASP4, CASP5, CAST, CATSPER1, CBR1, CCDC12, CCDC69, CCDC88A, CCL2, CCL3, CCL3L1, CCL4, CCL4L2, CCM2, CCNL1, CCNY, CCR1, CCR2, CCT3, CCT5, CD14, CD163, CD1D, CD2AP, CD300A, CD300LB, CD300LF, CD302, CD36, CD37, CD44, CD47, CD48, CD52, CD55, CD63, CD68, CD74, CD79B, CD83, CD93, CD99, CDA, CDC42, CDC42EP3, CDH23, CDK2AP1, CDK2AP2, CDKN1A, CDKN1C, CDKN2D, CEACAM3, CEBPB, CEBPD, CELF1, CEP15, CES1, CFD, CFL1, CFP, CGAS, CHCHD10, CHD1, CHMP1B, CHMP5, CHP1, CHST2, CHST7, CIRBP, CKAP4, CKB, CKLF, CKS1B, CLEC2B, CLEC4A, CLEC4D, CLEC4E, CLEC7A, CLIC1, CLK1, CLMN, CMIP, CMPK2, CMTM6, CNIH4, COA3, COA6, COMMD7, CORO1A, CORO1B, COTL1, COX5B, COX6A1, COX6C, COX7B, COX7C, COXFA4, COXFA4L3, CPD, CPEB4, CPVL, CR1, CREB5, CREG1, CRISPLD2, CRTAP, CSF1R, CSF2RA, CSF3R, CSGALNACT2, CSK, CSRNP1, CST3, CSTA, CSTB, CTDSP1, CTNNB1, CTSA, CTSC, CTSD, CTSL, CUL1, CUX1, CX3CR1, CXCL1, CXCL10, CXCL16, CXCL2, CXCL3, CXCL8, CXCR4, CXXC5, CYBA, CYBB, CYFIP2, CYP1B1, CYP27A1, CYSLTR1, CYTIP, DAZAP2, DBNL, DDT, DDX17, DDX3X, DDX60, DDX60L, DECR1, DEDD2, DEK, DGKZ, DHX58, DMXL2, DNAJA1, DNASE2, DOK2, DPYD, DPYSL2, DRAP1, DSE, DSTN, DTX3L, DUSP1, DUSP2, DUSP6, DYNC1H1, DYNLL1, DYNLT1, DYSF, EAF1, EAF2, EEF1A1, EFHD2, EGR1, EGR2, EIF2AK2, EIF3A, EIF3M, EIF4A2, EIF4B, EIF4E3, EIF4G2, ELF1, ELL2, ELOVL5, EMB, EMILIN2, EMP3, ENTPD1, EP300, EPSTI1, EREG, ETF1, ETHE1, ETS2, EVI2A, EVI2B, EVL, F13A1, F5, FAM110A, FAM120A, FAM162A, FAM32A, FAM89B, FAR1, FBP1, FBXL5, FCAR, FCER1G, FCGR1A, FCGR3A, FCN1, FES, FFAR2, FGD2, FGL2, FKBP1A, FLOT1, FMNL2, FNDC3B, FOLR3, FOS, FOSB, FOSL2, FOXO3, FPR1, FTH1, FTL, FURIN, FYB1, G0S2, GABARAPL1, GADD45B, GAPDH, GAS7, GASK1B, GBP1, GBP2, GBP4, GBP5, GCA, GCH1, GDI2, GIMAP1, GIMAP4, GIMAP6, GIMAP7, GIMAP8, GLIPR1, GLIPR2, GLRX, GLT1D1, GM2A, GMPR, GNA13, GNAQ, GNG2, GNG5, GNGT2, GNLY, GPBAR1, GPCPD1, GPR137B, GPR155, GPR183, GRK6, GRN, GSTK1, GSTO1, GTF2I, H1-4, H2AC6, H2AZ1, H3-3B, H4C3, HAGH, HAPSTR1, HAX1, HBA1, HBA2, HBB, HBEGF, HCAR2, HCAR3, HCK, HCST, HEBP2, HELZ, HELZ2, HERC5, HES4, HEXB, HIF1A, HIGD2A, HIPK1, HIPK3, HK2, HLA-A, HLA-B, HLA-C, HLA-DMA, HLA-DPA1, HLA-DPB1, HLA-DQA1, HLA-DQA2, HLA-DQB1, HLA-DRA, HLA-DRB1, HLA-DRB5, HLA-E, HLA-F, HLX, HMGB2, HMGN2, HMOX1, HNMT, HNRNPA1, HNRNPD, HNRNPH1, HNRNPU, HOMER3, HPSE, HRH2, HSBP1, HSH2D, HSP90AB1, HSPA1A, HSPA6, HSPA8, HSPB1, ICAM1, ICAM2, ICAM4, ID2, IDH2, IER2, IER3, IER5, IFI16, IFI27, IFI27L2, IFI30, IFI35, IFI44, IFI44L, IFI6, IFIH1, IFIT1, IFIT2, IFIT3, IFIT5, IFITM1, IFITM2, IFITM3, IFNGR2, IGF2R, IGSF6, IL13RA1, IL17RA, IL1B, IL1RN, IL3RA, IL6R, IL6ST, INPPL1, INSIG1, IQGAP1, IQGAP2, IRF1, IRF2, IRF2BP2, IRF7, IRS2, ISCU, ISG15, ISG20, ITGA4, ITGA5, ITGAE, ITGAL, ITGAM, ITM2B, ITPRIP, IVNS1ABP, JAK2, JAML, JARID2, JMJD1C, JPT1, JUN, JUND, JUP, KCNMA1, KCTD12, KCTD20, KDM5A, KDM6B, KDM7A, KIF13A, KLF10, KLF2, KLF3, KLF4, KLF6, KLHDC7B, LAMTOR1, LAP3, LBR, LDHA, LDHB, LDLR, LENG8, LEPROTL1, LFNG, LGALS1, LGALS2, LGALS3BP, LGALS8, LGALS9, LILRA1, LILRA5, LILRB1, LILRB2, LILRB4, LIMD2, LIPA, LITAF, LMNB1, LMO2, LPAR6, LRP1, LRRC25, LRRK2, LST1, LTB, LTB4R, LY6E, LY86, LYL1, LYN, LYPD2, LYSMD2, LYST, LYZ, M6PR, MAD1L1, MAFF, MAGED2, MAP3K2, MAP4K4, MAPKAPK3, MARCKS, MARCKSL1, MAT2A, MBD2, MBOAT7, MCEMP1, MCL1, MDM4, MEF2D, MEGF9, METTL9, MFSD12, MGLL, MGST1, MGST3, MICAL2, MID1IP1, MIEN1, MIS18BP1, MLX, MLXIP, MNDA, MPC1, MPEG1, MPHOSPH8, MPP7, MPST, MRPL13, MRPL18, MRPL33, MRPS18C, MRPS35, MS4A4A, MS4A6A, MS4A7, MSR1, MSRB1, MT-CO3, MT-ND1, MT-ND2, MT-ND3, MT-ND4, MT-ND4L, MT2A, MTIF3, MTPN, MTSS1, MX1, MX2, MXD1, MYADM, MYD88, MYH9, MYL12A, MYL12B, MYL6, MYO1G, MYOF, MZT2B, NAAA, NABP1, NACA, NAGK, NAIP, NAMPT, NAP1L1, NAPA, NCF1, NCOA7, NDEL1, NDFIP1, NDRG1, NDUFA12, NDUFA5, NDUFA6, NDUFB1, NDUFB3, NDUFC2, NDUFV2, NECAP2, NEURL1, NEXN, NFE2, NFIL3, NFKB1, NFKBIA, NFKBID, NIBAN1, NICOL1, NKTR, NLRP12, NLRP3, NMI, NOP10, NOP53, NPC2, NQO2, NR4A1, NR4A2, NR4A3, NRG1, NT5C, NT5C3A, NUP214, NUP58, NUTF2, OAS1, OAS2, OAS3, OASL, OAZ1, OAZ2, ODC1, OGFRL1, OLR1, OSM, OSTF1, OTOF, OTUD1, P2RX1, P2RY13, P4HB, PABPC4, PADI4, PAG1, PARP1, PARP12, PARP14, PARP8, PARP9, PCBP1, PCBP2, PCGF5, PCNX1, PDCD5, PDCL3, PDE4B, PDK4, PDLIM5, PECAM1, PELI1, PER1, PFKFB3, PFKL, PFN1, PGD, PGK1, PHACTR1, PHACTR2, PHF11, PHF19, PHLDA1, PHTF2, PICALM, PIK3AP1, PIK3CG, PILRA, PIM3, PKM, PKN1, PLAAT4, PLAC8, PLAUR, PLBD1, PLCB1, PLD3, PLD4, PLEK, PLEKHO1, PLP2, PLSCR1, PLXDC2, PML, PMVK, PNPLA2, PNPLA8, PNRC1, POLD4, POLR2L, POMP, POU2F2, PPCDC, PPDPF, PPIB, PPIF, PPM1K, PPM1N, PPP1CA, PPP1R15A, PPP1R15B, PRADC1, PRDM1, PRDX1, PRDX4, PRDX6, PRELID1, PRNP, PROK2, PRR13, PSAP, PSMA2, PSMA3, PSMA4, PSMA5, PSMB10, PSMB3, PSMB8, PSMB9, PSMC2, PSMC4, PSMD4, PSMD8, PSME1, PSME2, PSTPIP1, PTAFR, PTGER4, PTGES3, PTGS2, PTMA, PTP4A1, PTP4A2, PTP4A3, PTPN12, PTPN18, PTPN6, PTPRE, PTX3, PURB, PXN, PYCARD, PYGL, QKI, QPCT, QSOX1, RAB10, RAB11FIP1, RAB1A, RAB20, RAB24, RAB27A, RAB31, RAB3D, RAB8A, RABGAP1L, RAC1, RAC2, RALB, RALY, RAN, RANBP2, RAP1B, RASAL3, RASGEF1B, RASGRP2, RASSF2, RASSF3, RASSF4, RB1CC1, RBBP6, RBIS, RBM39, RBM47, RBMS1, RBP7, RBX1, RETN, RFLNB, RGCC, RGS18, RGS19, RGS2, RHOB, RHOC, RHOF, RHOG, RHOU, RIGI, RILPL2, RIPK2, RNASE2, RNASE6, RNASET2, RNF138, RNF181, RNF19B, RNF213, RNH1, RPL13, RPL23, RPL27A, RPL28, RPL35A, RPL37, RPL37A, RPL39, RPL8, RPL9, RPLP1, RPLP2, RPS10, RPS11, RPS19, RPS2, RPS26, RPS27L, RPS28, RPS3A, RPSA, RRAS, RSAD2, RSBN1L, RTCB, RTN3, RTP4, RUNX1, RUNX3, S100A10, S100A11, S100A12, S100A6, S100A8, S100A9, S1PR3, S1PR4, SAMD4A, SAMD9, SAMD9L, SAMSN1, SAP18, SAP30, SARAF, SAT1, SAT2, SCAF11, SCARB2, SCGB3A1, SCIMP, SCPEP1, SDCBP, SEC14L1, SECTM1, SELL, SELPLG, SEM1, SERF2, SERPINA1, SERPINB1, SERPING1, SERTAD2, SF3B1, SFMBT2, SFPQ, SGK1, SGMS2, SGPP1, SH2D3C, SH3BGRL, SH3BP1, SH3BP5, SH3KBP1, SHFL, SHISA5, SHTN1, SIDT2, SIGLEC1, SIGLEC10, SIGLEC14, SIRPA, SLAMF7, SLC11A1, SLC12A6, SLC16A6, SLC1A5, SLC25A37, SLC25A5, SLC25A6, SLC2A3, SLC2A6, SLC31A2, SLC38A2, SLC44A2, SLC66A3, SLC7A7, SLFN5, SLIRP, SMARCD3, SMCHD1, SMCO4, SMDT1, SMIM26, SNAP23, SNAPC3, SNRPB, SNRPC, SNRPG, SNX18, SNX5, SNX6, SNX9, SOAT1, SOCS3, SOD1, SOD2, SORL1, SP100, SP110, SPAG9, SPATA13, SPATS2L, SPI1, SPN, SPTLC2, SQOR, SRGN, SRI, SRSF6, SRSF7, SSB, SSBP4, SSNA1, SSR1, ST3GAL5, STAB1, STAT1, STAT2, STEAP4, STK10, STK17B, STT3B, STXBP2, SULT1A1, SWAP70, SYK, SYNGR2, SYTL1, TADA3, TAF10, TAGLN, TALDO1, TAP1, TBC1D10C, TBCB, TBL1X, TBXAS1, TCF7L2, TCIRG1, TCN2, TESC, TET2, TET3, TFEC, TGFBI, TGIF1, THBD, THBS1, TIMP1, TIMP2, TKT, TLE3, TLR2, TLR4, TLR7, TM9SF3, TMBIM4, TMC6, TMEM123, TMEM134, TMEM170B, TMEM176A, TMEM176B, TMEM205, TMEM219, TMEM59, TMEM71, TMEM91, TMPO, TMSB10, TMSB4X, TMX4, TNFAIP2, TNFAIP3, TNFRSF14, TNFRSF1A, TNFRSF1B, TNFRSF8, TNFSF10, TNFSF13B, TNNI2, TOM1, TOP1, TPCN1, TPI1, TPM4, TPMT, TPP1, TPPP3, TPT1, TRA2A, TREM1, TRIB1, TRIM14, TRIM22, TRIM38, TRIM5, TRIM56, TRMT1, TRMT112, TRPS1, TSC22D3, TSPAN14, TSPAN32, TSPO, TSTD1, TUBA1A, TUBA1B, TUBB, TXN, TXNDC17, TXNIP, TYMP, UBB, UBC, UBE2L6, UBE2N, UBR4, UBXN1, UCHL3, UCP2, UNC119, UNC93B1, UPP1, UQCR10, UQCRB, USP15, USP18, USP3, UTRN, VAMP5, VAMP8, VAPA, VASP, VCAN, VDAC2, VEGFA, VIM, VMA22, VMO1, VMP1, VNN2, VPS29, VPS35, VSIR, VSTM1, WARS1, WASF2, WDR1, WDR11, XAF1, XBP1, XRN1, XRN2, YBX1, YBX3, YIF1A, YPEL2, YPEL3, YWHAH, ZBED11, ZBP1, ZBTB43, ZBTB7A, ZC3H12A, ZCCHC2, ZDHHC20, ZFHX3, ZFP36, ZFP36L1, ZFP36L2, ZFYVE16, ZNF281, ZNF331, ZNF467, ZNF703, ZNF706, ZNG1A
Column: ADVS-13-e10816-s002.xlsx-Table_5-Unnamed_8

Paper: PMC12904021 (part 1 of 2)
